Paper: PMC10296186
Gene lists read by software from the paper's tables and supplementary files (Rummagene). Names were converted to human gene symbols, whatever the organism studied; row order is not kept.

Column: biomedicines-11-01616.pdf-2-Unnamed_0
Genes (8): GJB3, GSDME, LMX1A, GJB2, COCH, GJB6, MYH14, CEACAM16

Column: biomedicines-11-01616.pdf-2-Unnamed_2
Genes (11): GJB3, LMX1A, MYH14, GSDME, IFNLR1, GJB6, WFS1, COCH, TECTA, GJB2, CEACAM16

Column: biomedicines-11-01616.pdf-16-Unnamed_0
Genes (6): PLS1, GREB1L, ABCC1, ELMOD3, SCD5, TRRAP

Column: biomedicines-11-01616.pdf-16-Unnamed_2
Genes (7): SCD5, PLS1, SLC12A2, ABCC1, ELMOD3, TRRAP, GREB1L
